Paper: PMC11131976
Source: Rummagene, which extracts columns of genes from supplementary tables. Genes are given as human symbols even where the study used another organism, and not in the table's order.

Column: aging-16-205783-s002.xlsx-T-C-Symbol; aging-16-205783-s002.xlsx-D-A-Supplementary_Table_1_DERs_filtered_in_tumor_vs_control_and_dead_vs_alive
Genes (260): PABPC1L, SPOCK1, CACNA2D2, CLEC3B, UBE2S, DAPK2, IER5L, SERPINB5, STC2, BANK1, ARHGEF6, SMS, PLK1, GAPDH, IL20RB, PLEKHB1, CLEC10A, HJURP, DTL, PLCB2, SLC16A4, CEP55, PKP2, DNALI1, LIFR, NEIL3, LAMC2, RAB11FIP1, KIF14, B3GNT8, TPSAB1, CD1C, KIF23, CDCP1, PLEKHH2, ALDOA, PLXNB3, LRIG3, RRM2, MYBL2, ITGAL, CXCL17, ICAM5, DEPDC1B, GJB3, CCNA2, F2RL1, ITGA6, TMPRSS2, UBE2T, SLC16A1, GNG7, HPGDS, SCARF1, TLR2, PBK, CAPS, NCF4, P2RY13, WDFY4, BMP5, NDC80, FKBP4, ABCA3, CTSG, TMEM243, NGEF, SACK1A, SACK1B, LOXL2, MT1A, DPEP2, CKAP2L, FGR, SPC24, CPED1, HLF, TRIB3, OIP5, CDKN3, CKS1B, PTPRC, HMMR, RGL1, EXO1, PKMYT1, TCF21, PTTG1, PRC1, KRT6A, DSG2, THEMIS2, NEK2, ANKRD29, VIPR1, DLGAP5, ADAMTS8, AKAP12, UCK2, RCSD1, MELK, LYPD3, GDF10, TNXB, SUSD4, CTSV, GABRE, CSF2RB, FSTL3, FOXM1, SLC43A3, CCNB2, YWHAZ, SEC14L6, NUSAP1, CCNE1, NR0B2, TMEM130, CENPU, NCAPH, LDHA, CDC25C, GPRIN2, CAT, SNX30, PFKP, IGSF10, FMO2, KPNA2, AGER, RTKN2, TFAP2A, CENPA, CDCA8, IRF8, MAMDC2, UNC13B, PAICS, SCN7A, TSKU, PRR11, KCTD12, ARHGAP30, CIITA, TPX2, RASSF2, IRX2, FAM111B, TXN, ZWINT, GTSE1, ANKRD44, SKA1, PLCH2, DNASE1L3, MS4A7, CCNB1, MS4A2, MFSD2A, ARHGAP11A, TPPP, LMNB1, KIF4A, TNS4, KIF11, MTHFD2, CDK1, BIRC5, CTSH, NFIX, SPAG5, GINS1, CBX7, HLA-DMB, BMAL2, STYK1, CLIC6, TK1, GGTLC1, KIF20A, SLC7A5, PTGER4, SASH3, CDT1, C1QTNF6, ESYT3, H2AX, TPI1, DKK1, SLC2A1, STING1, UBE2C, E2F7, ENTREP1, KHDRBS2, ANLN, KCNJ15, AURKA, ADRB2, MACF1, HMGA1, GPI, TYMS, DOCK2, ITGAX, CGNL1, NEDD9, SORCS2, ATP13A4, CHRDL1, MBIP, ATP8A1, BTK, TMEM163, SLA, PSMD2, CPA3, IL33, TNFRSF19, TNFRSF25, CD69, COL4A4, SLIT3, FSCN1, MPEG1, SPC25, TAMALIN, MYH11, CENPF, GIMAP8, ECT2, COL4A3, SLC15A2, MS4A15, FGL2, B4GALNT1, CDCA5, CD300LF, DAAM2, BUB1, SKA3, BTG2, TMT1A, ZNF750, CDC6, TBX4, BTNL9, NCAPG, PLEK2, EGLN3, RHOV, BUB1B, CDC20, PPP2R2C, MAD2L1, TOX, GPD1L, SMOX, ZNF692, KIF2C

Column: aging-16-205783-s003.xlsx-单因素cox回归分析-Supplementary_Table_2_30_independent_prognostication-related_mRNAs
Genes (192): TMEM243, TNFRSF19, PABPC1L, HMMR, PFKP, HJURP, IER5L, PAICS, BMP5, NCAPH, RHOV, FAM111B, TMT1A, ALDOA, PKMYT1, BUB1B, MBIP, UBE2C, DPEP2, SUSD4, TNS4, HLA-DMB, CEP55, CENPF, CCNA2, SKA3, MS4A2, CPED1, SLC16A4, PBK, CDK1, COL4A3, CLEC3B, HPGDS, DEPDC1B, CIITA, CDKN3, HMGA1, ADRB2, LRIG3, ADAMTS8, DNALI1, TOX, SACK1A, ANKRD29, BMAL2, E2F7, LOXL2, GDF10, OIP5, C1QTNF6, CDCA8, F2RL1, LAMC2, CD69, CDC6, FSTL3, KPNA2, ZNF750, RTKN2, HLF, ANLN, EXO1, PSMD2, RGL1, NFIX, GAPDH, PRC1, TPPP, TRIB3, CACNA2D2, SLC7A5, H2AX, STYK1, BUB1, RRM2, CTSV, CDC20, FSCN1, ESYT3, SLC2A1, PRR11, ARHGAP11A, AURKA, CENPU, GPRIN2, PLEK2, MYBL2, SKA1, BIRC5, SLC16A1, IL20RB, SMOX, MAD2L1, BTK, KIF23, RAB11FIP1, ZNF692, UNC13B, CLEC10A, GTSE1, KCNJ15, DAPK2, CDCP1, CLIC6, DKK1, NEK2, UBE2S, SCN7A, PPP2R2C, ITGAL, STC2, KIF4A, TMEM130, DSG2, KIF20A, NEIL3, CAPS, NCAPG, SNX30, CDCA5, CBX7, BTG2, ITGA6, DLGAP5, UCK2, GPD1L, LDHA, PKP2, MELK, ENTREP1, FOXM1, IGSF10, ANKRD44, ZWINT, EGLN3, CTSH, TPX2, VIPR1, MS4A15, MFSD2A, ATP8A1, KIF2C, CAT, LYPD3, GGTLC1, FKBP4, P2RY13, KRT6A, CKAP2L, SPOCK1, DNASE1L3, ECT2, NDC80, LIFR, TYMS, SLC15A2, CXCL17, KIF14, KHDRBS2, SPC25, GNG7, TK1, AKAP12, PLEKHH2, DTL, ATP13A4, KIF11, CGNL1, CCNB1, GJB3, IL33, YWHAZ, PLEKHB1, TMEM163, PTTG1, CKS1B, BTNL9, CDC25C, PLK1, CD1C, TFAP2A, BANK1, CCNB2, NGEF, SACK1B, NUSAP1, DAAM2, CDT1, CCNE1, SERPINB5, TMPRSS2

Column: aging-16-205783-s003.xlsx-多因素cox回归分析-Symbol
Genes (29): ZWINT, CDK1, SNX30, CDC6, COL4A3, E2F7, AKAP12, TOX, CGNL1, ZNF692, DNASE1L3, SACK1A, TYMS, DEPDC1B, NDC80, PKMYT1, FSTL3, CEP55, ADRB2, LAMC2, TRIB3, TMT1A, CLIC6, KPNA2, RAB11FIP1, RGL1, CPED1, IER5L, ATP13A4
